Paper: PMC5714495
Source: Rummagene, which extracts columns of genes from supplementary tables. Genes are given as human symbols even where the study used another organism, and not in the table's order.

Column: 3983.nxml--Gene_Name_Ensemble_ID
Caption: of relative differentiation outliers (see above) in the comparison of sympatric abietinus and tristis (**Table 4**)  Protein coding genes identified in the 10-kb windows with the highest genetic differentiation (FST) nested within the chromosome regions enriched for windows with high relative differentiation (FSTZ) between sympatric abietinus and tristisEMSY (C11orf30)ATF7IPPLBD1GUCY2CSLC9A3TPPPBRD9COL15A1ENSFALG00000013290ENSFALG00000006425DZANK1ANO5SLC17A6LUZP2PLEKHA7ABCC8OTOGHPS5SERGEFKCNC1MYOD1ENSFALT00000008878PDE12ARF4DENND6ASLMAP
Genes (22): ABCC8, ANO5, ARF4, ATF7IP, BRD9, COL15A1, DENND6A, DZANK1, GUCY2C, HPS5, KCNC1, LUZP2, MYOD1, OTOG, PDE12, PLBD1, PLEKHA7, SERGEF, SLC17A6, SLC9A3, SLMAP, TPPP
